Paper: PMC7611463 (part 1 of 7)
Gene lists read by software from the paper's tables and supplementary files (Rummagene). Names were converted to human gene symbols, whatever the organism studied; row order is not kept.

Column: EMS127617-supplement-supplementary_table_1.xlsx-64_cell_types_signatures_txt-Unnamed_2
Caption: T-cells, and T-cell subpopulations with intermediate functional states as well as T regulatory Cells (**supplementary table 1**)
Genes (187): AADAC, AAMP, ABAT, ABCA3, ABCB7, ABCD2, ABCF1, ABL2, ABO, ACACB, ACADL, ACADVL, ACAN, ACHE, ACP2, ACRV1, ACTA1, ACTA2, ACTG1, ACTN2, ACVRL1, ACYP2, ADAM8, ADARB2, ADCY3, ADCY8, ADCYAP1R1, ADD1, ADH1B, ADH5, ADM, ADORA3, ADRA1D, ADRA2B, ADSL, ADSS2, AFM, AGTR2, AHCY, AIF1, AIRE, AK1, AK2, ALAS2, ALCAM, ALDOC, ALOX12, ALOX15, ALPI, ALPL, AMBN, AMHR2, AMPD1, ANGPT2, ANXA3, AP1G1, APAF1, APBB1, APLNR, APOC3, ARAF, ARCN1, ARF4, ARG1, ARHGAP6, ARL1, ART1, ASGR2, ATIC, ATP5PF, ATP6V1C1, AVP, AZU1, BAD, BDKRB2, BGN, BIK, BLK, BMPR1A, BMX, BUB1B, C1QA, C3AR1, CA1, CA4, CA6, CA8, CACNB1, CALM1, CALML3, CAMLG, CASP5, CASP8, CAV3, CBR3, CCNG1, CCNT2, CCR3, CCR4, CCR7, CD19, CD1A, CD1B, CD1C, CD2, CD27, CD28, CD34, CD3D, CD3E, CD3G, CD4, CD40LG, CD5, CD6, CD70, CD80, CD8A, CD8B, CDH15, CDH6, CDK1, CDK4, CDKN1C, CEACAM3, CEACAM8, CENPA, CHD4, CHRNE, CLC, CLCN7, CLDN4, CLK1, CNN1, COL10A1, COPA, COPB1, COX10, COX6C, CRHBP, CSHL1, CSNK1A1, CTLA4, CXCR5, DCT, DCTD, DHX8, DSG3, ENTPD2, EPHA3, EVC, F3, FASLG, FCER1A, FCN1, FGF7, FLNB, FLT1, FLT3, FLT4, FXN, GJA4, GP1BA, GPR15, GZMB, GZMH, GZMK, HTR7, IFNG, IL2RB, IL5, KLRD1, KRIT1, MS4A2, MS4A3, NQO1, PHKG1, RERE, RHOA, RPN2, RUNX2, SCGB2A2, SFN, SLC25A20, TNFRSF17, TNFSF8, TOR1A

Column: EMS127617-supplement-supplementary_table_1.xlsx-64_cell_types_signatures_txt-Unnamed_3
Caption: T-cells, and T-cell subpopulations with intermediate functional states as well as T regulatory Cells (**supplementary table 1**)
Genes (243): ABCD1, ABCD2, ACACB, ACADL, ACADS, ACADVL, ACAN, ACAT1, ACE, ACP2, ACP5, ACTA1, ACTG2, ACTL6A, ACTN2, ACVR2B, ADCY2, ADCY3, ADCY8, ADH1A, ADH1B, ADH5, ADORA1, ADPRH, ADRA1B, ADRA2A, ADRA2B, ADSS2, AGTR2, AIF1, AK1, ALAS2, ALCAM, ALDOA, ALDOC, ALK, ALOX12, ALOX15, ALOX15B, ALPL, AMD1, AMHR2, AMPD1, ANGPT2, ANXA1, ANXA11, ANXA3, AP1B1, AP1S1, APAF1, APOA1, AQP9, ARF4, ARF5, ARHGAP6, ARL1, ARR3, ARSB, ART4, ASGR2, ASPA, ATOX1, ATP1A2, ATP1A3, ATP2A2, ATP5MC3, ATP5PF, AVP, AZU1, BAD, BCS1L, BLK, BMP3, BMP8B, BMPR1A, BMX, BRCA1, BST2, BTK, C1QA, C1QB, C7, C8G, CA1, CA4, CA6, CALM1, CALML3, CAPN3, CAPZB, CASP5, CASP8, CASQ2, CBL, CBR3, CCNB1, CCNT2, CCR4, CCR7, CCR8, CD19, CD1A, CD1B, CD1C, CD1E, CD2, CD247, CD27, CD28, CD33, CD37, CD3E, CD3G, CD4, CD40LG, CD48, CD5, CD52, CD5L, CD6, CD7, CD72, CD79A, CD86, CD8A, CD8B, CDC27, CDH15, CDH16, CDH3, CDK4, CDKN1C, CEACAM3, CEBPE, CENPE, CETN2, CETP, CFAP410, CHIT1, CHRNE, CLC, CLCN1, CLCN2, CLDN4, COL11A1, COL17A1, COMP, COPA, COPB1, COX6C, CPA3, CRHBP, CRYGD, CSF2, CSF3R, CSHL1, CSTA, CSTF1, CTLA4, CTSW, CX3CR1, CXCR3, CXCR5, CYC1, DDOST, DEFA4, DLAT, DNASE1L3, DNTT, DPT, DRP2, DSC2, DVL1, EDN2, EEF1D, ELN, ENTPD3, EPB42, EVC, EXTL1, F13A1, F2RL2, F3, FASLG, FCAR, FCGR3B, FCN1, FGR, FKTN, FLT3, FLT4, FMO1, FTL, FUT7, GATA1, GDNF, GIPR, GJA4, GJB5, GNG3, GP1BA, GPR25, GZMA, GZMB, GZMH, HAS1, HBD, HYAL2, IFNG, IL13, IL1A, IL2RA, IL2RB, IL3RA, IL5, KLRD1, LAG3, LGALS1, LPAR4, MLANA, MMP17, MS4A1, MS4A2, MS4A3, NCR1, NPY5R, PCCB, PF4V1, PHKG1, PRMT2, PTGDR, RARA, RHOA, SELE, SFN, SLAMF1, SLC25A6, SLC31A1, SMAD5, TACSTD2, TIE1, TNFRSF17, TNFRSF8

Column: EMS127617-supplement-supplementary_table_1.xlsx-64_cell_types_signatures_txt-Unnamed_4
Caption: T-cells, and T-cell subpopulations with intermediate functional states as well as T regulatory Cells (**supplementary table 1**)
Genes (275): ABCD1, ACAT1, ACP5, ACTN2, ADH1A, ADH1C, ADH5, ADH6, ADRA2A, ADRA2B, ADSL, AEBP1, AGXT, AK1, ALCAM, ALDH1A3, ALDH9A1, ALDOA, ALDOC, ALK, ALOX15B, ALPL, AMD1, AMPD1, ANK2, ANXA1, ANXA11, ANXA2, ANXA3, ANXA5, ANXA7, AP2A2, AP2S1, APLP1, APOA1, APOC3, AQP8, ARCN1, ARF4, ARHGAP6, ARL1, ARNT, ARSB, ART3, ART4, ARVCF, ASGR2, ASPA, ATOH1, ATP1B1, ATP1B2, ATP5MC3, ATP5PF, ATP6V0C, ATP6V1A, ATR, AVP, AZU1, BARD1, BCL2L11, BEST1, BGN, BIRC5, BLK, BMP3, BMPR1A, BMX, BNIP2, BPI, BUB1, C1QA, C1QB, C6, C7, C8G, CA4, CACNA1B, CACNA1C, CACNA1F, CACNB1, CALR, CAPN3, CASP5, CASP8, CCKAR, CCL13, CCNC, CCNT1, CCR3, CCR4, CCR8, CCT6A, CD19, CD1A, CD1B, CD1C, CD1E, CD2, CD22, CD247, CD27, CD28, CD34, CD37, CD3D, CD3E, CD3G, CD4, CD40LG, CD48, CD5, CD53, CD5L, CD6, CD7, CD70, CD72, CD79B, CD80, CD86, CD8A, CD8B, CDH15, CDK7, CDKN1C, CEACAM3, CEACAM4, CENPF, CFAP410, CFP, CHD4, CHRNG, CLC, CLEC1A, CNN1, CNTFR, COL10A1, COL17A1, COMP, COPB1, CPA3, CR1, CRHBP, CSF1, CSF1R, CSF2, CSNK1A1, CSTA, CTLA4, CTSW, CX3CR1, CXCR1, CXCR5, CYBB, CYP19A1, DBI, DCTD, DLAT, DNA2, DNAJB1, DNASE1L3, DNTT, DSC1, DSC2, DSG3, DYNC1LI2, EDN2, EEF1D, ELF3, ELN, EPB42, ERG, F13A1, FABP7, FASLG, FCAR, FCER1A, FCER2, FCGR3B, FCN1, FDX1, FGB, FGR, FKBP2, FKTN, FLNB, FLT1, FLT3, FLT4, FMNL1, FOXD1, FUT7, FXN, GABRR2, GGCX, GIPR, GJA3, GLB1, GP1BA, GPD1, GPR183, GPR27, GRB7, GSDME, GSTM5, GYPA, GZMB, GZMK, H3-3B, HAS1, HBD, HLA-DOA, HTR2A, HTR2B, IFNG, IGLL1, IL12B, IL13, IL16, IL2RA, IL5, INSM1, KCNN3, KDR, KIF22, KLRD1, KRT5, LAG3, LIM2, MAD2L1, MAPK12, MAPK14, MLANA, MS4A1, MS4A3, MUSK, MYF5, NDUFS4, PF4V1, PHKG1, PI4KB, PLA2G5, PLCL1, PLS3, PNMT, PRB3, PRSS8, PTGDR, PTPN4, RANGAP1, RARA, RHAG, RHOA, RHOC, RHOG, S100G, SELE, SELP, SELPLG, SFN, SLC25A6, SMAD5, SNRPC, SPTAN1, SSR1, SSX5, TACSTD2, TATDN2, TIE1, TNFRSF8, TNFSF8, TOR1A, TRPM1, VWF, XCL1

Column: EMS127617-supplement-supplementary_table_1.xlsx-64_cell_types_signatures_txt-Unnamed_5
Caption: T-cells, and T-cell subpopulations with intermediate functional states as well as T regulatory Cells (**supplementary table 1**)
Genes (303): ABCD1, ADH1A, ADH1B, ADH1C, ADH6, ADPRH, AFM, AKT2, ALCAM, ALK, ALOX15B, AMPD1, ANGPT2, ANXA1, ANXA11, ANXA5, ANXA7, AP1M2, AP2M1, AP2S1, APOC3, APOD, ARF1, ARF4, ARF5, ARHGAP4, ARHGAP6, ARL1, ARPC1A, ART1, ART4, ARVCF, ASPA, ATF1, ATP1A3, ATP1B3, ATP2B2, ATP5MC1, ATP5PF, ATP6V0A1, ATP6V0C, ATP6V1A, ATP6V1C1, ATP6V1E1, AVP, BAG2, BCL2A1, BGN, BMP8B, BMPR1A, BMX, BPI, BRCA1, BUB1, BYSL, C7, C8A, CA4, CACNA1B, CACNA1C, CACNA1F, CACNB1, CALML3, CAMLG, CAPN3, CAPRIN1, CASP8, CASQ2, CBL, CCL13, CCL17, CCL21, CCL8, CCNA2, CCR3, CCR4, CCR6, CCR7, CCR8, CD19, CD1A, CD1B, CD1C, CD1E, CD2, CD22, CD247, CD27, CD28, CD37, CD3D, CD3E, CD3G, CD4, CD40LG, CD5, CD52, CD5L, CD6, CD7, CD79A, CD79B, CD80, CD8A, CD8B, CDH15, CDH9, CDKL5, CENPE, CHRNB2, CHRNE, CLDN5, CNN1, COL11A1, COL4A1, COMP, COPA, CPA3, CRHBP, CRX, CSF2RB, CSHL1, CSTA, CTLA4, CTSG, CTSK, CTSW, CX3CR1, CXCL9, CXCR1, CXCR2, CXCR3, CXCR5, CYP19A1, CYP27B1, DAB1, DBI, DCTD, DCTN1, DDOST, DDX1, DEFA4, DES, DHX15, DIDO1, DLAT, DNAJB1, DNTT, DPAGT1, DPT, DR1, DRP2, DSC1, DSC3, DSG3, DYNC1LI2, EFNA1, EIF3E, ENTPD2, EPS15, EPYC, ERCC1, ERG, ERN1, EXTL1, F3, FABP7, FCAR, FCER2, FCGR3B, FCN1, FDX1, FGF7, FKTN, FLT3, FOLR2, FOXC2, FOXF1, FPR2, FPR3, FZD2, GAPDH, GDNF, GJA3, GJB5, GLG1, GNLY, GPD1, GPLD1, GPR15, GPR25, GRIK4, GSTM5, GYPA, GYPB, GYPE, GZMB, GZMK, GZMM, H2BC3, H3C1, HCRTR1, HDC, HDLBP, HEXA, HIC1, HOXA11, HP, HTR7, HUS1, HYAL2, IDH3A, IGLL1, IL12B, IL13, IL16, IL18RAP, IL1A, IL3RA, IRF3, IRF4, ISLR, ITGB4, ITK, KCNQ2, KDR, KEL, KIF22, KRT1, KRT14, KRT2, LAD1, LAG3, LBP, LPAR4, LTC4S, MAD2L1, MASP1, MPL, MPO, MS4A1, MS4A3, MSR1, MUSK, MYBPH, MYH7, NCR1, NFATC4, NMUR1, NR2E3, OCA2, ODC1, P2RX1, PCNT, PDE6G, PDE6H, PLA2G1B, PLCL1, PLP2, PLS3, PNOC, POLR2G, PPM1B, PRF1, PRKAG1, PRSS8, PSMD3, PTGDR, PTPN4, PTPRCAP, RANGAP1, RARA, RGS1, RHOC, RHOG, RNASE2, S100A12, S100B, SELE, SELP, SFN, SGCA, SLC25A20, SLPI, SMARCC2, SOD1, SOX18, SPIB, SPTA1, SYPL1, TACSTD2, TEK, TIE1, TMED1, TMEM11, TNFRSF17, TNFSF8, TOR1A, TRADD, TSPO, VWF, XCL1, ZNF236

Column: EMS127617-supplement-supplementary_table_1.xlsx-64_cell_types_signatures_txt-Unnamed_6
Caption: T-cells, and T-cell subpopulations with intermediate functional states as well as T regulatory Cells (**supplementary table 1**)
Genes (311): ABCD1, ADH1B, ADH1C, ADRA1A, AFM, AGT, ANXA2, ANXA3, ANXA5, ANXA7, APOC3, AQP8, ARF4, ARHGAP6, ARHGEF15, ARID3A, ARNT, ARSB, ART1, ART3, ASGR2, ASPA, ATF6B, ATOX1, ATP1B1, ATP1B2, ATP1B3, ATP2A2, ATP5PF, ATP6V0C, ATP6V1A, ATP6V1C1, ATP6V1G2, ATP7B, AURKA, AVP, AVPR1A, B3GNT3, BCL2L11, BEST1, BLVRA, BMP8B, BMPR1A, BMX, BPI, BST1, BTF3, BTK, BUB1B, BUB3, C1QA, C1QB, C1S, C3AR1, C8G, CACNA1C, CACNB3, CAD, CAMP, CAPN3, CAPZB, CASP10, CASP5, CASP8, CAV2, CCL13, CCL17, CCL18, CCL22, CCNA2, CCNF, CCR7, CCR8, CD19, CD1B, CD1C, CD1E, CD22, CD27, CD28, CD300C, CD37, CD3E, CD3G, CD40LG, CD5, CD52, CD63, CD72, CD79A, CD80, CD8A, CD8B, CDH3, CDH9, CDKL5, CEACAM1, CEACAM3, CEBPE, CENPA, CETP, CFP, CHIT1, CKM, CLDN5, CLEC3B, CLIP1, CLTA, COL19A1, COL1A1, COLEC10, COPA, COX4I1, CPA3, CPE, CRHBP, CRYGD, CSNK1A1, CSNK1D, CTLA4, CTSK, CX3CR1, CXCR2, CXCR6, CYP19A1, CYP27B1, DAB1, DBI, DCC, DCTN1, DDOST, DDX10, DDX3X, DEFA4, DHX15, DLAT, DNTT, DR1, DSC1, DSC3, DSG3, DYNC1LI2, EEF1D, EGFR, ELK1, EPB42, EPYC, ERG, ERN1, FABP7, FANCG, FBL, FCER1A, FCN1, FDX1, FEN1, FGF7, FGR, FKBP2, FLT3, FOLR2, FOXC2, FOXD1, FPR2, FPR3, FTL, GIPR, GJB5, GLG1, GNG3, GPC4, GPD1, GPR15, GPR27, GRSF1, GSTM5, GUCA1A, GYPB, GYPE, GZMB, GZMK, H2BC3, H3-3B, H3C1, HADHA, HAND2, HAS1, HBB, HBD, HBEGF, HDC, HEXB, HLA-DQA1, HMOX2, HOXA3, HOXD1, HP, HPGDS, HSPA6, HTR2B, HYAL2, IGLL1, IL2RA, IL2RB, IL3RA, IL5RA, INPP4A, IRF4, ISLR, ITGB4, ITGB6, ITK, JAK3, KALRN, KCNA5, KCNJ13, KCNN3, KDR, KLRD1, KRT1, KRT2, KRT6B, LAMA5, LAMP1, LBP, LY9, LYL1, LZTR1, MEFV, MLLT1, MMP17, MMP19, MNAT1, MPL, MS4A1, MS4A3, MYF5, MYL1, MYL4, MYO16, MYOG, NCK1, NCR1, NEUROD2, NPAT, NPR1, NTRK1, NUBP1, NXT1, P2RX1, PF4V1, PFN2, PGLYRP1, PHOX2A, PKD2L1, PLCG1, PLCL1, PLIN1, PLS3, POU2F2, PPM1B, PRELP, PSMA6, PTGDR, PTGIR, RAPGEF1, RBL2, REV1, RGS13, RHOA, ROBO4, RPL10, RRM2, RUVBL2, S100A10, S100B, SCT, SELE, SELP, SERPINB5, SFN, SGCD, SIM1, SLPI, SMAD2, SNRPC, SOX10, SPIB, SSR4, SSX3, STAM, STXBP2, SYPL1, TACSTD2, TIE1, TKTL1, TMED7, TNFRSF13B, TNFRSF17, TNFSF8, TNXB, TP53TG5, TSPO, UPK3A, VWF, XCL1, XIAP, ZAP70, ZMYM4, ZNF16, ZNF236

Column: EMS127617-supplement-supplementary_table_1.xlsx-64_cell_types_signatures_txt-Unnamed_7
Caption: T-cells, and T-cell subpopulations with intermediate functional states as well as T regulatory Cells (**supplementary table 1**)
Genes (336): ACE, ADAMTS12, ADAMTS8, ADH1C, AFM, AGT, AGTR2, AGXT, ALDH1A2, ANXA2, ANXA3, AP1M2, APOC3, ARCN1, ARF3, ARHGAP6, ARHGEF15, ARL2, ARSA, ART3, ASGR2, ATOX1, ATP1A2, ATP1B2, ATP2A2, ATP2A3, ATP6V0A1, ATP6V0C, ATP6V1C1, AVPR1A, BAD, BAG2, BCL2A1, BGN, BLK, BMP8B, BPI, BRCA1, BTF3, BTK, BTN2A1, BYSL, C1QA, C1QB, C1S, C3AR1, CA8, CACNA1C, CACNA1E, CALM1, CALR, CAMLG, CAPN3, CAST, CAV1, CAV2, CBLC, CCL13, CCL17, CCL18, CCL23, CCL8, CCNF, CCR6, CCR7, CD163, CD180, CD19, CD1A, CD1C, CD1E, CD2, CD22, CD34, CD37, CD3G, CD4, CD40LG, CD48, CD5, CD52, CD6, CD63, CD7, CD72, CD79A, CD79B, CD80, CD86, CD8A, CD8B, CD9, CDC20, CDH11, CDH9, CDK2AP1, CEACAM8, CENPI, CETP, CFAP410, CFP, CHIT1, CHRNB2, CLC, CLCN7, CLDN5, CLEC1B, CNMD, CNR1, COL14A1, COL17A1, COL19A1, COL1A2, COL3A1, COLQ, COPB1, COXFA4, CPA3, CRABP1, CRHBP, CSF3R, CSNK1G3, CTLA4, CTSG, CX3CR1, CXCR1, CXCR2, CXCR3, DAGLA, DDX47, DEFA5, DHX9, DIPK2B, DNAJB1, DNASE1L3, DNTT, DOLK, DPAGT1, DPT, DSC1, DSC3, DSG3, EDN2, EEF1D, EFNB1, EIF2B2, EIF4E2, ENTPD2, EPYC, ERCC1, ERCC3, ERCC8, ERG, ERN1, ESR2, EVPL, F3, FCAR, FCER1A, FCGR3B, FDPS, FEN1, FGR, FKTN, FLT3, FMO2, FOLR2, FPR2, FXN, GDF5, GGCX, GIPR, GJB5, GNAS, GOLGA3, GOLGA4, GPC4, GPD1, GPR15, GPR171, GPR25, GPR27, GPR4, GRIA3, GRSF1, GSTM5, GYPE, GZMA, GZMH, H4C6, HAND2, HAS1, HAUS3, HBB, HDC, HEXA, HIC1, HK3, HMBS, HOXA11, HOXA7, HPD, HS3ST2, HSPA6, HTR2A, HYAL2, IDH3A, IGLL1, IL12B, IL18RAP, IL1A, IL2RB, IL5RA, IPCEF1, IPO5, IRF3, ISLR, ITGAX, ITGB6, JAK3, KALRN, KCNA2, KCNA5, KCNJ1, KCNMB1, KCNN3, KLF1, KLRD1, KRT1, KRT7, L1TD1, LBP, LHX1, LILRA1, LPAR4, MAK, MASP1, MBD4, MCF2L2, MED1, MMP19, MMRN1, MPL, MPO, MRPS2, MS4A1, MS4A2, MS4A3, MSTN, MYBPC2, MYBPH, MYL1, MYL4, MYOD1, MYOM1, NCAPD3, NCR1, NDUFA8, NDUFA9, NFATC4, NFKB1, NMUR1, NOVA2, NPAS1, NPAT, OCA2, OGN, OXA1L, P2RY13, PCCB, PCDH8, PCDHA2, PGLYRP1, PKP4, PLIN1, PLS3, PNMT, PNOC, PNP, POLD2, POLE2, PPP1R1A, PRELP, PRKAG1, PRMT2, PRSS8, PSD, PTK6, PTPN6, PTTG1IP, RAPSN, RBMS1, RGS6, RHOC, RNASE2, RNF216, RNGTT, ROBO4, RPL3L, RPS19, RRAS2, SACM1L, SELP, SERPINI2, SFN, SGCA, SH2D1A, SLAMF1, SLC1A7, SNPH, SNX2, SOX10, SOX15, SPIB, SSR4, STAM, STAP1, SYCP1, TBCC, TGM5, TIE1, TKTL1, TNC, TNFSF18, TNFSF8, TNP2, TPM3, TRADD, TSPO, TTN, TYR, UCP3, VENTX, VPREB1, VWF, WRAP53

Column: EMS127617-supplement-supplementary_table_1.xlsx-64_cell_types_signatures_txt-Unnamed_8
Caption: T-cells, and T-cell subpopulations with intermediate functional states as well as T regulatory Cells (**supplementary table 1**)
Genes (346): ABCA6, ACTL6B, ADAMDEC1, AFM, AGXT, AHSG, AIMP1, ALDH1A2, ALDOB, ANKRD55, ARF4, ARG1, ARHGEF15, ARL1, ASTE1, ATF1, ATP1A2, ATP2A1, ATP2A3, ATP2B2, ATP2B3, ATP5MC1, ATP6V1A, ATP6V1C1, ATP6V1E1, AUP1, BAG3, BMP4, BMP8B, BMPR1A, BNIP2, BPI, BTK, BUB1, C11orf16, C1QB, C3AR1, C4BPA, C7, C8G, CACNB1, CACNB4, CALR, CAMK2A, CAMLG, CAMP, CASP10, CAV1, CBLC, CCL13, CCL17, CCL18, CCL19, CCL24, CCNG1, CCR3, CCR4, CCR7, CCR9, CD19, CD1E, CD2, CD22, CD247, CD27, CD28, CD2AP, CD37, CD3D, CD40LG, CD48, CD5, CD6, CD63, CD72, CD79A, CD79B, CD80, CD86, CD8B, CD9, CDK1, CDK4, CDKN3, CEACAM1, CEBPE, CEP55, CETN2, CETP, CFP, CLC, CLDN5, CLEC10A, CLEC11A, CLNS1A, CLU, COL14A1, COL3A1, COL4A1, COXFA4, CPA3, CPE, CRHBP, CRMP1, CRTAM, CRYGD, CSF2RB, CSNK1D, CSTA, CTLA4, CTNNA3, CTNNBL1, CTSW, CUL7, CXCR1, CXCR2, CXCR6, CYP19A1, DCTN1, DENND1A, DNAJB1, DNAJB14, DNMT1, DNTT, DPT, DRG2, DSG3, DUSP8, EFNA2, ELANE, ELK1, EMCN, EPCAM, EPHB2, ERCC8, EREG, ERG, ESYT1, FCAR, FCER1A, FCGR3B, FEZ2, FGFBP1, FIBP, FKBP15, FKBP2, FKTN, FLT4, FOXC2, FOXD2, FPR2, FPR3, FTL, FZD2, GABRA6, GJB3, GLRX5, GLUD1, GNLY, GOLGA4, GP6, GPR137B, GPR15, GPR171, GPR25, GPR3, GRK6, GRM6, GRSF1, GSTM5, GTF3C1, GYPA, GZMB, GZMH, GZMK, GZMM, HAND2, HAS1, HBB, HBD, HDAC6, HDC, HDLBP, HES2, HIC1, HLA-DQB2, HNRNPAB, HNRNPL, HOXA10, HOXD1, HS3ST2, HSF4, HTR2B, HTR3A, IBSP, ICOS, IDUA, IGBP1, IL16, IL18RAP, IL1A, IL2RA, IL5RA, INHBC, IPCEF1, ITGA9, ITGAX, KCNA5, KDR, KIF26B, KIF5A, KLHL26, KLRB1, KLRD1, KPNB1, KRT2, KRT6A, KRT6B, KSR1, LAD1, LAG3, LAIR2, LAPTM4B, LBP, LIM2, LIMS1, LPAR4, LRP2BP, LRP4, LY6H, LY86, LY9, MBD4, MEFV, MICB, MMP25, MMRN1, MMRN2, MS4A1, MSR1, MTRF1, MYBPC1, MYCT1, MYF5, MYL11, MYL4, MYOG, NCKAP1, NCR1, NDUFS5, NFATC4, NMUR1, NR2F6, NUP98, NXT1, OGN, P4HB, PARN, PCNT, PDE6G, PGK1, PHLDA2, PIR, PKD2L1, PKMYT1, PLA2G5, PLCL1, PLIN1, PLP2, PLXDC1, PNMT, PNOC, PPM1G, PPP2R1B, PPWD1, PRDM4, PRELP, PREPL, PRG2, PRKG1, PRTN3, PTGDR, PTPN6, RAD17, RALA, RAPSN, RARA, RBL2, RGS11, RGS6, RGS9, RHOA, RHOC, RHOG, RNGTT, ROBO4, RPA3, RRP1B, RUNX1, RUNX3, RYR3, S100A12, S1PR2, SCAMP2, SCT, SDC4, SEC14L5, SEMA3F, SEMA6B, SERPINH1, SFN, SHQ1, SIM1, SLC1A2, SLC4A1, SP140, SPATS2, SPIB, SPTAN1, SSR1, STAR, STUB1, SULT2B1, TACO1, TCL1A, TCOF1, TEC, TF, TFCP2, TLR7, TNFRSF8, TNFSF18, TP53TG5, TPP1, TRAF1, TREM1, TRIM27, TSPAN32, TSPO, TYRP1, UFC1, VPREB3, VPS52, VWF, ZNF236, ZNRF4

Column: EMS127617-supplement-supplementary_table_1.xlsx-64_cell_types_signatures_txt-Unnamed_9
Caption: T-cells, and T-cell subpopulations with intermediate functional states as well as T regulatory Cells (**supplementary table 1**)
Genes (365): ABTB2, ACD, ACSBG1, ADAMDEC1, ADAMTS12, ADAMTSL2, ADIPOQ, AHSG, AHSP, ALB, ALDH1A2, ALDH2, AP1M2, APOF, ARHGAP6, ARHGEF15, ARL1, ARNT, ARPC5L, ART4, ASTE1, ATP1B3, ATP2A1, ATP2B2, ATP5PF, ATP6V0A1, ATP6V0C, ATP6V1G2, BAG2, BANP, BEST1, BLVRA, BMX, BNIP2, BTF3, BTNL8, C1QA, C3AR1, C8G, CA1, CA3, CACNA1C, CALB1, CAMKV, CAPN2, CAPN3, CASP10, CASP5, CASQ1, CAV1, CAV2, CAV3, CCL13, CCL17, CCL19, CCL22, CCL23, CCR1, CCR3, CCR4, CCR6, CCR7, CCR8, CD160, CD209, CD22, CD247, CD28, CD33, CD34, CD37, CD3G, CD40LG, CD48, CD53, CD63, CD7, CD70, CD72, CD79A, CD86, CD93, CDH6, CDK1, CDK2, CEACAM8, CENPF, CEP55, CETN2, CFP, CHIT1, CISD1, CLCN7, CLEC1A, CLEC1B, CLNS1A, CLTA, CNN1, COL10A1, COL14A1, COL5A1, COX4I1, CRABP1, CRH, CRHBP, CRTAM, CRYGD, CSF2RB, CSF3R, CSNK1G3, CTBP1, CTLA4, CTRB2, CTSG, CTSW, CXCL9, CXCR2, CXCR6, CYP27B1, DAB1, DDX3X, DEFA4, DERL2, DNAJA2, DNAJB1, DNAJB14, DNAJC4, DNASE1L3, DSC1, DYNC1LI2, DYNLT1, EBF2, ELN, ELP3, EMCN, ENO1, EPCAM, EREG, EVPL, EXTL1, F13A1, FAM124B, FARP2, FAT2, FCER1A, FCRL2, FGF7, FGF8, FGL2, FH, FLT1, FLT3, FLT4, FOXD1, FOXM1, FPR2, FUS, GABRR2, GCK, GEMIN7, GFRA2, GGA2, GJB5, GLI2, GMIP, GOLGA1, GOLGB1, GP6, GPR27, GPR3, GRM7, GSTM5, GTF3C1, GYPA, GYPB, GZMB, GZMH, GZMK, H1-1, H2BC3, HBD, HIC1, HIF1A, HK3, HLA-DQA1, HLA-DQB2, HLCS, HMGB2, HNRNPL, HOXA11, HOXA3, HPGDS, HRC, HS3ST3B1, HTR1B, HYAL2, ICOS, IFNG, IGLL1, IL10RA, IL1A, IMPACT, INHBC, ISLR, ITGA2B, ITGB4, ITK, JAG2, KANK3, KCNK13, KCNK7, KCNN3, KLRG1, KRT1, KRT7, LAG3, LAMA3, LHX1, LILRB2, LONP1, LPAR4, LTA, LTF, LTK, LY6D, LY9, MAP3K7, MAPK3, MED1, MEFV, MFAP3, MGAT5, MMP19, MMRN1, MMRN2, MNDA, MORF4L2, MPL, MS4A1, MS4A2, MS4A6A, MTRF1, MYBL2, MYH7, MYL11, MYL4, MYO15A, NCAN, NCR1, NDFIP1, NDUFS5, NUP37, P2RY13, P2RY14, PARP11, PAX5, PCNT, PDE1B, PGK1, PHF20, PHF3, PI3, PITPNA, PLA2G1B, PLCG1, PLIN1, PLS3, PNOC, PNP, POLDIP3, POLE2, POLR2G, POU3F3, PPP1R1A, PPP2R1B, PRB3, PRELP, PRF1, PRG2, PRKG2, PSG11, PSMA6, PTGER3, PTPN4, PTTG1, RAB25, RAB7A, RAD17, RAG2, RANGAP1, RAPSN, RBL2, RBMS1, RGS1, RGS13, RHAG, RING1, RNASE2, RNF7, ROBO4, RPLP2, RUNX1, RUNX2, S100A12, S100G, S1PR2, SCAMP3, SCARF1, SCT, SEC24A, SH2D1A, SH3BP2, SIT1, SLAMF1, SLC11A1, SLC16A6, SLC31A1, SLC4A1, SLC66A1, SLCO5A1, SLPI, SNED1, SNX2, SOX10, SOX15, SP140, SPIB, SSR1, SSTR3, STAG3, STAM, STAR, STIL, TACSTD2, TBC1D5, TBX21, TBX4, TCL1A, TF, TIE1, TLL2, TLR7, TMEM212, TMEM39B, TNFRSF13B, TNFRSF17, TNFSF11, TNXB, TOMM20, TPSAB1, TRAF3, TRAPPC2L, TREM2, TSPO, TUBB1, TYR, UBA5, UNG, USO1, VPREB3, VWF, ZDHHC18, ZNF197, ZNF394, ZNF408

Column: EMS127617-supplement-supplementary_table_1.xlsx-64_cell_types_signatures_txt-Unnamed_10
Caption: T-cells, and T-cell subpopulations with intermediate functional states as well as T regulatory Cells (**supplementary table 1**)
Genes (354): ABCF2, ACTR3, ADAMTS12, ADIPOQ, AHSP, ALB, ALDH2, ALDH3A2, ALDOB, AMBP, AMZ2, AP2M1, ARHGAP15, ARL1, ARL8B, ARR3, ARSB, ASAP2, ATP6V1E1, ATP6V1G2, BLVRA, BMP8B, BMX, BYSL, C1QA, C1QB, C3AR1, CA3, CA8, CACNA1C, CACNA1S, CAMK2B, CAMLG, CASP10, CASP8, CASQ1, CASQ2, CAST, CCL13, CCL17, CCL19, CCL22, CCL24, CCL25, CCNC, CCNG1, CCR1, CCR3, CCR4, CCR6, CCR7, CD180, CD209, CD22, CD27, CD34, CD40LG, CD52, CD53, CD7, CD72, CD79A, CD79B, CD9, CD93, CD96, CDC25C, CDC50B, CDC5L, CDH11, CDH6, CDK9, CDKL5, CEPT1, CETP, CFP, CHEK1, CHMP7, CIAPIN1, CILP, CLC, CLCA2, CLCN7, CLEC10A, CLEC1A, CLEC1B, COL14A1, COL19A1, COL1A1, COL6A1, COL6A3, COLQ, COMP, COX5B, CPA3, CRMP1, CRTAM, CRYGD, CSF3R, CSNK2A2, CTLA4, CTNNA1, CTSG, CTSW, CXCR2, CYBB, DAD1, DAGLA, DDX5, DEFA4, DENR, DLEC1, DMWD, DNAJB1, DNASE1L3, DNMT1, DNTT, DOC2B, DPP8, DPYS, DSC3, DSP, EBF2, EIF2B2, EIF4G2, EIF5, EMCN, ENTPD1, EPN2, EPX, ERCC3, ERG, ERLIN1, ERN1, ESYT1, EXOC1, EXT2, F13A1, FAT2, FBXL8, FCAR, FCER2, FCRL2, FGR, FKTN, FLT1, FLT3, FOXC2, FSCN2, GDF10, GIPR, GJA4, GJB3, GNG3, GOLGA4, GPI, GPLD1, GPN3, GPR137B, GPR18, GPR3, GPR4, GRK6, GSG1, GYPE, GZMB, GZMH, GZMK, H1-3, H3-3B, H4C3, HAMP, HAND2, HAS1, HBD, HEXA, HMBS, HOXB8, HPGDS, HS3ST3B1, HTR2B, HYAL2, IBSP, ICOS, IFNG, IFRD2, IGLL1, IKZF4, IL17B, IL2RB, IMPDH1, IPO7, IRF6, ISLR, ITGB6, ITGB7, ITIH3, ITIH4, JAK3, KANK3, KCNAB2, KCNJ1, KCNK10, KIF20A, KRT1, KRT5, KRT6B, KSR1, LAD1, LAMB3, LGALS1, LILRA5, LILRB2, LILRB4, LIMS1, LMTK1, LSM2, LTC4S, LYST, MBD4, MCF2L2, MCTS1, MEFV, MGAT2, MICB, MLH3, MMP11, MMRN2, MPHOSPH6, MPO, MRPS2, MS4A6A, MUSK, MYL1, MYOM1, NCK1, NCKAP1, NFATC4, NFKB1, NFYA, NOL12, NPHP4, NPRL2, NPY2R, NXPH3, ONECUT1, OXA1L, P2RY14, PAX5, PCCB, PCLAF, PCNT, PDCD1, PHKB, PKLR, PLCL1, PLXNC1, PNOC, POU6F1, PPP1R1A, PPP2R1B, PRELP, PRF1, PRG2, PRMT2, PRTN3, PSG11, PSMB5, PSMD10, PTCRA, PTGDR, PTGER1, PTGER3, PTGES3, PTGIR, PTN, PTTG1IP, PVRIG, QPCT, RASA2, RBMS1, RHAG, ROBO4, RPL14, RUFY1, RUNX1, RUNX3, S100A12, S100A14, SELE, SFN, SH2D1A, SIGLEC6, SIGLEC8, SIRPG, SKI, SLC12A3, SLC25A44, SLC31A1, SLC35A2, SLC6A12, SMCP, SNRPC, SNRPD1, SOX15, SOX18, SP140, SPIB, SRC, SSR1, SSR4, STAB1, STMN4, STXBP2, SYPL1, TACR1, TBCC, TBX21, TBX4, TESK1, TMEM40, TMEM70, TNFRSF13B, TNFRSF8, TNFSF18, TNFSF8, TNNI1, TPO, TPSAB1, TRAF3, TREM1, TRPM6, TSPO, TUBB1, TUFT1, UBAP2, UBE2G1, UBE4A, UCP3, UMPS, UPK3A, USP36, VN1R1, VPREB1, VPS52, VPS54, WRAP53, XCL1, YIF1A, ZAP70, ZBP1, ZMYM3, ZMYND11, ZNF221

Column: EMS127617-supplement-supplementary_table_1.xlsx-64_cell_types_signatures_txt-Unnamed_11
Caption: T-cells, and T-cell subpopulations with intermediate functional states as well as T regulatory Cells (**supplementary table 1**)
Genes (334): ADAM12, ADAMTS8, ADAMTSL2, ADIPOQ, AIMP2, ALDH1A1, ALDH1A2, ALDH3A2, ALDOB, AMBP, APOF, ARHGEF15, ARL4C, ARPP21, ART1, ATP5F1C, ATP6V0A1, ATXN7, BAD, BAG2, BAIAP3, BANP, C1QA, C3AR1, CA1, CA7, CABIN1, CACNA1A, CACNA1S, CACNB1, CAMP, CANX, CAPN2, CAV1, CBR3, CCL17, CCL22, CCL23, CCL24, CCNA2, CCR1, CCR2, CCR3, CCR7, CCR8, CCR9, CCT6A, CD180, CD1C, CD1E, CD2, CD209, CD22, CD27, CD28, CD2AP, CD33, CD34, CD37, CD4, CD48, CD63, CD72, CD79A, CD79B, CD84, CD8A, CD96, CDC14A, CDC25C, CDC27, CDC50B, CDH18, CDK1, CENPA, CETN2, CETP, CFP, CHN1, CILP, CIRBP, CLCN5, CLDN4, CLEC10A, CLEC1B, CNN1, COL10A1, COL14A1, COL1A2, COL6A2, COLEC10, COPB1, COQ3, COX4I1, COX5B, COX7C, CRHBP, CRY2, CRYBB1, CSF1, CSF1R, CSN1S1, CSNK1A1, CSNK1G3, CTSG, CTSW, CUEDC2, CUX2, CXCR6, CYC1, CYP19A1, DAB1, DDX47, DENND1A, DES, DNTT, DRP2, DSC1, DSG3, DUT, DYNC1LI2, EBF2, EFNB3, EIF2B2, ELK1, EMCN, ENO1, ERG, ETV3, F3, FBXL5, FCER1A, FCER2, FCGR3B, FGF7, FGFBP1, FKTN, FLT3, FOXI1, FOXP3, FPR3, FSCN2, GGA2, GGCX, GIMAP4, GIPR, GJB3, GJB5, GLB1, GOLGA4, GOLGB1, GP5, GPD1, GPR4, GPX7, GYG1, GZMB, GZMH, GZMM, H2AX, H2BC17, HAMP, HAND2, HBB, HDC, HDLBP, HIVEP3, HMOX2, HNRNPA2B1, HOXA3, HOXB9, HP, HRH4, HS3ST2, HSF4, HTR1B, IDUA, IFNG, IL18RAP, IL1A, IL5RA, INTS5, IPO5, IRF4, ISLR, KCNA2, KCNMB1, KDELR2, KDM6B, KDR, KIF22, KLF1, KLRB1, KLRD1, KRT19, KRT2, KRT6B, KRT7, KRTAP1-1, LAG3, LAMA3, LAPTM4B, LILRA1, LILRA2, LILRA5, LILRB4, LMTK2, LRRFIP1, LYL1, MAB21L2, MAN2C1, MAPK1, MCF2L2, MEN1, MFAP3, MLF2, MLH1, MMP17, MMP3, MMRN1, MMRN2, MORF4L2, MPO, MTRF1, MYBPC2, MYBPH, MYCT1, MYL1, MYL4, MYOC, NCAN, NCKAP1L, NFRKB, NFYA, NPAT, NUP98, OLIG2, P2RY13, PADI4, PARP11, PDCD1, PFN2, PGK1, PHKB, PIR, PLCG1, PLP2, PLS3, PLXDC1, PLXNB3, PMFBP1, PNOC, POLE2, POU6F1, PPP2R1B, PRG2, PRMT2, PTCRA, PTEN, PTGDR, PTGER3, PTTG1IP, PYHIN1, RAB7A, RAD50, RAG2, RALA, RASSF7, RBL2, RER1, RFX2, RGS1, RGS11, RIC8A, RNF113A, RNGTT, RNPEPL1, RNPS1, ROBO4, RYR3, S100A12, S100A14, S1PR2, SACM1L, SCRG1, SDAD1, SGCG, SIGLEC6, SLC10A3, SLC11A1, SLC31A1, SLC38A7, SLC45A2, SLC5A2, SLC6A13, SMC6, SNPH, SNX5, SON, SORCS3, SPIB, SPINT1, SPINT2, STAG3, SURF2, TAF6, TEK, THOP1, TKTL1, TLL2, TMEM11, TNC, TNFSF18, TNNT2, TNP2, TNPO3, TP53TG5, TPO, TPP1, TRAT1, TSHR, TUBB1, TYR, UBE2G1, UBE2I, VENTX, VPREB1, VPREB3, WDFY3, ZBTB32, ZMYM4, ZNF221, ZNF3, ZNRF4

Column: EMS127617-supplement-supplementary_table_1.xlsx-64_cell_types_signatures_txt-Unnamed_12
Caption: T-cells, and T-cell subpopulations with intermediate functional states as well as T regulatory Cells (**supplementary table 1**)
Genes (319): ABCA6, ABCC2, ABTB2, ADIPOQ, AIMP1, ALDOB, AMBP, ANPEP, AP1M2, AP4E1, APCS, APOF, ART3, ATG2B, ATP5MC1, BAIAP3, BPI, BUB3, C1QB, CA8, CABP5, CACNA1C, CACNA1S, CACNB1, CACNB2, CACNG1, CALR, CAMLG, CANX, CAPN3, CAV1, CCDC88A, CCKAR, CCL18, CCN4, CCNB1, CCR1, CCR6, CCR8, CD163, CD19, CD209, CD226, CD244, CD33, CD36, CD3D, CD40LG, CD5, CD63, CD72, CD79A, CD79B, CD8B, CDC123, CDC25C, CDH15, CELSR3, CENPA, CEPT1, CETP, CHAF1B, CHEK1, CHIT1, CILP, CLEC10A, CLEC1A, CLEC4A, CLU, COG2, COL10A1, COL19A1, COL1A1, COL3A1, COL5A3, COL8A2, COLEC10, COMP, COX15, COX5B, COX7A1, COX8A, CPA3, CRTAM, CRYGD, CSF1, CSF1R, CSF2RB, CSNK1G3, CSNK2A2, CTLA4, CTNNA1, CTNNBL1, CTRB2, CUL1, CUX2, CXCL9, CXCR2, CXCR6, CYBB, CYP19A1, DAGLA, DAZL, DDX3X, DHX9, DIPK2B, DOC2B, DPEP2, DPF3, DPT, DRC4, DSP, DYNLT1, EIF4E2, EMILIN1, ENTPD1, EPB42, EPHA1, ESR2, ETV3, FANCA, FARP2, FBXL5, FCER1A, FCRL2, FDPS, FDX1, FKBP15, FLNB, FLT3, FOXC2, FOXP3, FPR2, FPR3, FTO, GFRA2, GGCX, GJB5, GLT8D1, GLUD1, GMFB, GMIP, GNA15, GNAS, GPR15, GPR183, GRIA1, GRIK3, GRIN1, GZMA, GZMH, H2BC17, H3C1, H3C3, HADHB, HAND2, HDLBP, HIC1, HLA-DOA, HMBS, HMOX2, HNRNPL, HOXA11, HOXA3, HOXD10, HPGDS, HRH2, HSPB7, HTR1B, HTR2B, ICOS, IER3, IGF2BP3, IGLL1, IL16, INSL3, IPCEF1, IPO5, IRF6, ISLR, ITIH4, JAK3, KCNN3, KDR, KIFC1, KIRREL1, KRT17, LAD1, LAG3, LAIR2, LAMB3, LAMP1, LILRB2, LMTK1, LRRC36, LTF, LTK, LY9, LYVE1, MAPK12, MBD4, MCF2L2, MGAT2, MGAT5, MGST3, MINPP1, MMRN2, MPHOSPH6, MPO, MRTFA, MS4A3, MYCT1, MYF5, MYH2, MYL12B, MYL2, MYOG, MYOM1, NCKAP1L, NCR1, NDUFA1, NDUFA8, NEK1, NFATC4, NFRKB, NT5C, OSM, P2RY13, PAK2, PCNT, PDCD10, PI3, PKLR, PLCG1, PLCL1, PLXDC1, PNOC, POLDIP3, POMP, PRELP, PREPL, PRF1, PRG2, PRKAG1, PRL, PRMT2, PRMT5, PRTN3, PSD, PSMA6, PTGDR, PTGER3, PTP4A2, PTPN4, PTPRCAP, PWP1, RAPGEF6, REM1, RGS13, RHAG, RNASE2, RNF7, ROBO4, RRP1B, RYR3, SARDH, SDS, SERPINB10, SH2D1A, SHQ1, SIGLEC6, SIGLEC8, SKI, SLAMF1, SLC19A1, SLC4A1, SLC9A5, SLCO5A1, SNX2, SPAG8, SSR4, TACSTD2, TAF15, TBC1D5, TBX4, TCEAL4, TGM5, THBD, TIE1, TLR7, TNC, TNFRSF13B, TNFSF11, TNFSF18, TPO, TPSAB1, TRADD, TRAF3, TREM1, TSHB, TSPAN13, TSPAN32, TTLL5, TXNL4A, TYRP1, UAP1L1, UBE2G1, UBE2I, UBE2L3, UTP20, VCAN, VENTX, VPREB1, VPREB3, XPO7, ZBTB32, ZMYND11, ZNF221, ZNF282

Column: EMS127617-supplement-supplementary_table_1.xlsx-64_cell_types_signatures_txt-Unnamed_13
Caption: T-cells, and T-cell subpopulations with intermediate functional states as well as T regulatory Cells (**supplementary table 1**)
Genes (319): AAK1, ABTB2, ACD, ACE, ADIPOQ, ADNP, AGK, AHSP, ALG8, AMBP, ANPEP, AOX1, APCS, APOA1, APOF, ARHGEF1, ARHGEF15, ARPP21, B3GNT3, BAIAP3, BRDT, BTN2A1, BUD31, C3AR1, CABIN1, CACNA1A, CACNB4, CACNG1, CANX, CAPNS1, CASP10, CASQ1, CBY1, CCL13, CCL22, CCN2, CCR4, CCR5, CCT6A, CD101, CD209, CD34, CD3E, CD3G, CD6, CD63, CD79A, CD79B, CD80, CDC14A, CDK1, CDK2, CDK9, CEACAM4, CENPA, CFP, CHAD, CHMP2A, CHRNG, CILP, CLCN7, CLDN5, CLEC5A, CLIC1, CLSTN2, CMKLR1, CNMD, CNN1, CNR2, COL14A1, COL1A2, COL5A1, COL5A3, COPA, COX15, COX7B, COXFA4, CPA3, CRYBB1, CSF3R, CSNK1G3, CTBP1, CTLA4, CTSG, CUL7, CXCR2, CXCR3, CYBA, CYBB, CYP19A1, CYP27A1, DAB1, DAPK2, DCTD, DEFA4, DEPDC5, DHX8, DLAT, DLEC1, DNAH6, DNTT, DPYS, DSP, DSTN, DVL1, DYNC1H1, DYNC1LI2, DYNLL1, EFNB3, EIF1B, EIF2B2, ELAVL3, EREG, ERN1, EXD2, EZH1, FBXO40, FCER1G, FCER2, FEN1, FLT3, FLT4, FMO1, FMO3, FOXP3, FST, GABPA, GALNT8, GATA1, GGCX, GIMAP4, GIMAP6, GJB3, GNA15, GNB3, GNG5, GPR171, GPR4, GPSM3, GRIA3, GRSF1, GUCA1A, GYS2, GZMA, GZMK, H1-1, H3C1, H3C3, HAND2, HDAC6, HEXA, HEXB, HIC1, HINT1, HMGB2, HOXA3, HOXB2, HOXD11, HPD, HRH4, ICOS, IDUA, IFNG, IFRD2, IGLL1, IL18RAP, IL5RA, IMPACT, INPP4A, ITK, JAG2, JAK3, KANK3, KARS1, KCNA5, KCNAB2, KCNE4, KCNK10, KCNK13, KDR, KIF11, KLRD1, KLRG1, KRT6B, L1TD1, LAD1, LOXL1, LPAR4, LRRC36, LSP1, LTC4S, LTK, LY86, LY9, LYL1, LYVE1, MAPKAPK2, MDH2, MGAT2, MGAT5, MGMT, MMP19, MMP25, MMP3, MMP8, MNT, MORF4L2, MRPL15, MS4A1, MS4A4A, MS4A6A, MTRF1, MYCT1, MYH1, MYO9A, NCKAP1L, NDUFB1, NFATC4, NFE2L2, NKG7, NKX3-1, NMUR1, NOL9, NOTCH4, NPAS1, NSMAF, NT5C, NUP205, P2RY13, PADI2, PAICS, PCNT, PDCD1, PFN2, PHF20L1, PI3, PKD2L1, PKP1, PKP3, PLCG1, PLCL1, PLS3, PNOC, PNPLA2, POU2F1, PRG2, PRKG1, PSD, PSMB3, PSMB5, PTEN, PTGDR, PTPN4, QRSL1, RAB3GAP1, RANBP9, RAPSN, REM1, RGS1, RGS11, RHAG, RHCE, RNASE2, RNGTT, ROBO4, RUNX2, RUVBL1, S100B, SCARF1, SERPINB10, SFN, SH2D1A, SH2D3A, SIGLEC1, SIGLEC6, SIGLEC8, SIT1, SLAMF8, SLPI, SMC6, SNED1, SP140, SPIB, SPN, SPTAN1, SRP54, SSTR3, TBC1D16, TCTN3, TFEC, TIE1, TMED9, TMEM39B, TNFRSF13B, TNFSF11, TP73, TPP2, TRAF3, TRAT1, TREM1, TSLIG3A, TSPO, TUB, TUBB1, UBE2B, UBE2G1, UNG, VCAN, VENTX, VPREB3, VSIG4, VTI1B, WNT16, XCL1, ZCCHC8, ZNF236, ZNF611, ZNF701, ZNF771
